Paper: PMC9124818
Source: Rummagene, which extracts columns of genes from supplementary tables. Genes are given as human symbols even where the study used another organism, and not in the table's order.

Column: PRP2-10-e00959.nxml--CYP
Caption: of FFA and nFFA on CYP450 enzymes in terms of IC50, percentage of inhibition, R**1**  IC50 and % of inhibition of selected CYP450s by Fenfluramine (FFA) and norfenfluramine (nFFA) and the calculated ratio of intrinsic clearance values R1EnzymeFFACYP1A2CYP2B6CYP2C8CYP2C9CYP2C19CYP2D6CYP3A4nFFA
Genes (7): CYP2D6, CYP3A4, CYP2C9, CYP2B6, CYP2C8, CYP1A2, CYP2C19

Column: PRP2-10-e00959-s002.docx-0-Enzyme
Caption: Supplementary Material  Click here for additional data file
Genes (6): CYP2D6, CYP2C8, CYP2B6, CYP2C19, CYP1A2, CYP2C9
